Paper: PMC3081824
Source: Rummagene, which extracts columns of genes from supplementary tables. Genes are given as human symbols even where the study used another organism, and not in the table's order.

Column: pone.0018895.s002.docx-0-Gene_symbol1
Caption: = 12 and these genes were considered as not expressed in the bovine milk (**Table S1**)  RNA-Seq gene expression values (RPKM) in milk somatic cells for the 121 genes involved in oligosaccharide metabolism at two stages of lactation (days 15 and 250) in Holstein and Jersey cows.(DOCX)  Click here for additional data file
Genes (115): MGAT1 MGAT4C GBGT1 GALNT8 GCNT4 POFUT4 ST6GAL1 MFNG UGT8 B4GALT3 ST8SIA6 B3GALNT2 GALNT13 B3GALT5 ST3GAL6 B3GALT4 GLA ST3GAL1 GALNT1 ST6GALNAC2 SLC35A2 A4GNT SLC35D1 B3GALT6 POFUT3 RFNG B4GALT2 FCSK ST8SIA5 FUCA2 ST8SIA4 HEXA GCNT3 B4GALT1 B3GNT6 B4GALT5 ST3GAL4 MGAT4A GALNT4 ST6GALNAC5 GANAB SLC35C1 B4GALNT1 ST8SIA1 SLC35A5 B3GNT2 B3GALT1 B4GALNT3 FUT2 OGT C1GALT1 FUT4 B3GALT2 POFUT2 FUT8 HEXB FUCA1 MGAT4B POMGNT1 POMT1 B4GALT6 NANS SLC17A5 SLC35A3 MGAT5B ST8SIA2 MGAT3 GFUS MGAT5 POFUT1 GCNT1 SLC35A1 CMAS B3GNT5 B3GNT7 B3GNT8 GALNT10 GALNT3 FUT9 NANP GALNT7 ST6GAL2 B4GALNT2 B4GALT4 NEU1 SLC35B1 GNE GLB1 ST8SIA3 GALNT11 FPGT LFNG FUT5 B4GALT7 ST3GAL3 GALNT12 FUT1 NEU3 GALNT14 ST6GALNAC1 GALNT6 MGAT2 NEU4 B3GNT3 SLC35A4 POMT2 B3GALNT1 ST3GAL2 GALNT2 GCNT2 GALNT5 B3GNT9 ST3GAL5 GMDS B3GNT4
